Source: Rummagene, which extracts columns of genes from supplementary tables. Genes are given as human symbols even where the study used another organism, and not in the table's order.

Genes (7): PKM SLC2A1 PDK4 PFKFB3 FASN HK2 LDHA
Column: 18_2019_Article_3398.nxml--Target
Caption: in nuclei acid synthesis, acted as an effective therapy for diverse cancers in patients [**1**]  Potential metabolic target of cancer therapyGLUT1HK2PFKFB3PKM2LDHAPDK4FASNACC

Paper: PMC7256023
